Source: Rummagene, which extracts columns of genes from supplementary tables. Genes are given as human symbols even where the study used another organism, and not in the table's order.

Genes (438): ALOX5AP TNNT1 MYL11 POLR3D POLR2B HNRNPA2B1 GALM MYH2 ERBIN PSMD2 ACO2 S100A11 STAT5B EIF4A1 COQ9 PKIA RANBP3 RPL28 SLC26A6 SFPQ EMILIN1 TPT1 HMGCR TMED3 ENTREP1 MFGE8 COL3A1 COMMD9 COQ7 RGS3 RPS21 RNF4 SDHA KLHL41 RACK1 AARS1 NDN MARCKSL1 ACTG1 SEPTIN5 UCHL1 ATP1A2 SLC33A2 COL15A1 PARP2 MSN DAZAP1 EIF3G PAK1 PLD3 ZNF706 NTPCR MMP7 GBA1 MATN2 LAMTOR5 FN1 RPL13A SPARC HSPB2 KIAA1191 RPL10A KATNB1 MGP RPL35A CERS2 PDIA4 RPLP2 CITED1 NUCB1 FXYD6 TBL3 PXDN HBE1 FBL RAMP1 THBS4 GOSR1 NELFCD MACROD1 APEX1 TNNT3 SCAMP1 YWHAQ POMGNT1 ALDH4A1 SND1 ECHS1 NBR1 RPS16 RPS4X NUDT2 CAPN2 CYCS VDAC3 GNG11 TMEM9 ARMCX5 CD81 SLN SEC61A2 DARS1 PRRC2A ASNS ICMT ITM2B DUSP1 SF3B2 MYL7 ENPEP GAPDH COL6A1 WDR1 DNAJC5 PGM1 ABCF3 TXNDC15 SERPINH1 PCCB PRPF3 HMGCL PPIA IRF3 STRAP MTCH1 SCD VIM IDH2 AMPD1 AK1 NONO DCTN2 ACADL FOS RPL36 GET4 PPP1R14B NME3 NDUFS1 TLN1 APOA1 PTBP1 PDCD4 NUDT14 TAF10 MTOR TNNC1 ATP5MC1 SH3GLB1 SUPT3H DLGAP4 UPF2 COX7A2L RPL23A TOB1 LMO7 PPARG TMA7 HSPA5 GPI RRAS GOT2 SLC25A11 EEF1B2 NHERF2 MDH1 DGKZ KDELR1 RPS11 COL16A1 YWHAH HTRA1 CRIP2 MPC1 MYBPC1 JARID2 COPB1 APP SAP18 BTBD1 ATF4 UBB MYL4 PSMA7 DAD1 FMOD CS NLN UBALD2 CRABP2 VCP BRK1 RPL6 RBM23 RTN4 TNNC2 TRAF3IP3 LIMS1 CKB RPL3 DSTN FTH1 HSP90AB1 COL5A3 RBX1 ATP5MG CYP51A1 RABAC1 SOX4 ACTN2 FBN2 SH3BGR KARS1 CKM UBE2B RPL12 CXCL14 RPL8 TIMM13 PSMA2 IRF2BPL HMGB2 HSPA8 EIF5 RTN2 AMY2B KPNA4 TNNI1 RBM4B NPM1 ARHGEF2 RPS2 MYL1 SPP1 TNXB PSMB5 MRPL20 PPDPF UQCR11 EIF3F RPS12 TUBB6 BIN1 NDUFAB1 RAN RFC2 GANAB HDAC5 NDFIP1 RPS9 RPL7 ARPP19 GCHFR ILKAP EIF1 PDLIM5 RPL22 APOE UBXN6 TTN SELENOH HNRNPA1 MDH2 PRKACA SNRPB ISYNA1 EIF4G2 PSME2 TMOD1 COL5A2 ATP2A2 EEF1G DYNLL1 FAU ACTC1 FBXO9 SMC4 PPP1R3C RPS23 EIF2S2 UBL5 SFRP2 SLC4A3 SRPX FEN1 ATXN10 GNAI2 ESRRA EMP3 APOBEC2 ATP2A1 RYR1 ALDOA LRP10 EIF3J MYOT RPL35 CAPN1 DES SCPEP1 FSCN1 RPL23 CYP3A4 PNKD SDHB FDX1 TCAP RPS20 AVPI1 COASY HERC2 RPL38 FSTL1 AIF1 KRT15 IMP4 DCN FGFRL1 PHPT1 MYH7 MRPS11 PDLIM7 CDIP1 MIF SMPX SLBP MGLL RRBP1 SESN1 CD63 ESD TNNI2 SPARCL1 STMN1 LUM IGF2 COL12A1 POLR2L COL1A1 MYH3 TARBP2 HLA-DQB1 LCP1 POLR2E TXNIP SLC25A6 IGFBP2 MEST SRSF3 PGAM1 WSB2 RPLP0 COPS8 CDH5 RPL5 CD74 GPR37 COL5A1 LDHB SERF1A YWHAE CDK4 UROD COXFA4 UNC119 STIP1 TBCA HNRNPL SLC39A7 ACTG2 COPG1 RPL19 FTL CACNB1 SAT1 CTNNA1 FERMT2 MACROH2A1 ACAA1 WBP4 POLE4 ENY2 NDUFS5 ETFB MRPS21 ARL6IP5 TPPP3 AP2M1 MYOM2 RPS3 TESK1 CDH11 COL4A1 MYOZ1 KLF10 COL1A2 RPS15 EEF2 RPS6 B2M PTP4A3 DCTN6 ERBB3 P4HB TPM2 ACTB SOD1 MRPS7 SON TUBB2A PUF60 CHCHD2 LAP3 HMGN2 PMP22 TUBA1A PPP1CB RAB5C ATP5PB PLEKHM2 FBXO11 SNX17 NDUFS7 DNAJB6 TSPAN14 EEF1A1 MXD3 CHCHD3 THRA TUBB4B CDC25B POSTN EXOC2 NID2 TMOD4 TPM1 ANXA2 ACTN4
Column: gb-2007-8-6-r115-S1.xls-Sheet1-Unnamed_6
Caption: additional data are available with the online version of this paper. Additional data file **1**  Additional data file 1LongSAGE tags expressed differentially in Tongcheng pigs  Click here for file

Genes (35): HSPA1A NEFM TNNC2 MARCKS NPM1 PSMB2 COL9A2 CDK4 RPL14 SERPINH1 MARCKSL1 ACTG1 FAU TSC22D1 RPL34 ACTC1 TPT1 H1-10 RPL27A RPL9 NREP PDLIM7 CAPNS1 EIF3F TUBB2A MYH3 FSCN1 PSMA2 COL1A1 WDR1 NACA PSMD6 DNAJC5 MRFAP1 CCT2
Column: gb-2007-8-6-r115-S3.xls-T33_versus_L33-Unnamed_6
Caption: is a table listing longSAGE tags expressed differentially in Landrace pigs. Additional data file **3**  Additional data file 3Genes expressed differentially between breeds at 33 dpc  Click here for file

Genes (392): MYH3 RPS3A XIRP2 COX6B1 POLD1 NDUFS5 RPL23A RGL2 RPN2 PRKCSH RPL12 EIF5 SMOX CNDP2 FBN2 ETF1 B2M BAG6 NSA2 RPL35A PRKRIP1 TXNDC12 PPARG CRIP2 RTN4 WBP4 FN1 UBL5 UQCR10 ENO3 STMN1 FABP4 RPL11 NUP62 TSC2 ARL6IP1 C1QBP STRAP SPARC NDFIP1 RBP1 IDI1 C1QB CYC1 GPX4 NME2 TMEM184C ANAPC13 CD151 PGAM1 PGK1 CTNNB1 RPL6 TMEFF1 CCT3 CFL2 LSM14A GSN TPM1 FSTL1 NHERF2 DES CCNG1 SSRP1 AMPD1 NEFM TNXB COL3A1 RTN2 RAB11A HMGN1 YWHAE TPM2 G6PD SEC31A BIN1 USE1 SNRPB SF3A3 RPS2 EIF3F HDAC5 PLEKHJ1 DCN GAPDH FGFRL1 MCM2 VPS33B UBA1 MYOT CDH5 IL17B APOA1 DNAJB6 SULT1E1 RFC2 LGALS1 HSPA5 RAN TUBB4B DHX29 ILKAP PDAP1 ADAMTS7 GNG5 PRDX3 PTBP1 NNAT MYOZ1 NISCH MYOZ2 LIMS1 TRAF3IP3 SGTA PKIA HNRNPU ATP5MG MYL4 RPS6 DGCR2 TSHZ1 HMGCR TMEM9 ATXN2 PTMA IDH2 RPL23 PRKACA TPM3 RPS16 ISYNA1 PTP4A3 EEF1A1 P4HB SPARCL1 NUDT2 FGL2 ICMT VPS28 RPS11 SMTN RPS12 RPS24 ACTB UBE2D2 MSRB1 CACNB1 PSMA7 DNAJC5 VIM KARS1 EEF1G CYP51A1 PSMC5 PDIA3 MACROH2A1 TCEAL9 ACTG1 SRSF2 UQCR11 S100A16 ZFP36L1 ATP2A2 MLF2 TMOD1 ITM2B CXCL14 EEF2 MDH2 CKB EIF1 NUDT14 TIMM13 MMP7 ACO2 PGLS MYBPC1 HMGB2 CKAP5 SUPT3H B4GALT7 SDHD SELENOM NEFL ALDOC DBN1 CKM PGM1 ZNF706 FSCN1 TTN SQSTM1 ENY2 LHFPL6 HDAC2 CCT7 FHOD1 SSR4 MACROD1 MYL7 CD63 FTH1 UBB COL2A1 XPO1 SORBS3 GUK1 EIF2S3 NELFCD H3-3A DCTN1 ATF4 TMBIM6 COL9A2 SNRPN ACTN2 KLHL41 TNNT3 TMA7 PPDPF NPEPPS RPF1 MYH2 CHCHD2 PHLDA3 RPS15 FBN1 PA2G4 GPS1 MAGED1 NLN PSMB1 CYCS CERS2 LRRC41 CUL3 RNPC3 SH3BGR GFER NCAM1 ALDOA GPI TPT1 TCAP PGM5 RPS18 VCAN NUDT21 DYNLL1 ATP2A1 ST3GAL4 APP ERBB3 HSPB2 RPL39 OGA LSM4 ATP1A2 NACA PACS2 ARPP19 CCT2 USP21 COL9A1 EXT2 TUBB2A FAU PPIA MDH1 MYL9 APOBEC2 COL1A1 CAMK1D ZRANB1 UBA52 FUS PTMS RPLP2 POLG SLN VDAC3 MYL1 LDHB ATP5F1D GYG1 TOP2B SLC25A3 SLC25A6 AAAS LAPTM4A CPNE1 HSP90AB1 FMOD SELENOH TNNI1 VDAC2 RPS20 PLD3 RPS23 MTCH1 CSNK1G2 TUBA1A NONO MCL1 PPP1R14B SFPQ HSPB6 CD74 TM9SF2 PRMT2 COL4A1 GPRC5B COL15A1 HNRNPK EP300 RRM1 RYK SERF1A AVPI1 CPSF1 SND1 RALY FKBP8 CALM1 COL1A2 PAIP1 TM7SF2 HNRNPA1 MARCKS POSTN RPL24 EIF3C MYL11 TUBB6 DKC1 TMEM132A PDLIM5 ITGB1 SLBP ZMYM2 HSPE1 ARF1 ILF2 RPL35 FEZ1 HLA-DQB1 CSRP1 IGF2 PLIN2 RPS28 RAMP1 S100A11 RTN1 UCHL1 ATP6V0D1 SESN1 TPM4 PDLIM7 DDX5 FYRD1 ZYX HBE1 CTSV YWHAB SLC5A1 TNNT1 SRPX MEMO1 TSC22D1 PBK MARCKSL1 OS9 POLR2B COX7A2L RPL38 GOT2 RYR1 EIF4A3 SFRP2 RPL3 HSPA8 GPD1 WRAP73 STOML2 NAT9 RPS3 WDR1 ACTC1 DHCR24 YWHAQ SUMO2 MAZ
Column: gb-2007-8-6-r115-S2.xls-Sheet1-Unnamed_6
Caption: is a table listing longSAGE tags expressed differentially in Tongcheng pigs. Additional data file **2**  Additional data file 2LongSAGE tags expressed differentially in Landrace pigs  Click here for file

Genes (32): PPIA TNNT1 ENO3 CD63 GAPDH GNAS ATP5F1D MYL1 SDHD ATP5PF MYL4 EEF1D RYR1 RPL29 ACTN2 FTL SYNJ2BP RTN4 GOSR1 TPM2 VDAC3 DES SLC25A11 RPS15 TNNT3 EIF2S3 COL5A1 ACTG1 RPS9 MACROD1 NDUFS7 MYH2
Column: gb-2007-8-6-r115-S5.xls-T90_versus_L90-Unnamed_6
Caption: Additional data file 4 is a table listing genes expressed differentially between breeds at 6**5**  Additional data file 5Genes expressed differentially between breeds at 90 dpc  Click here for file

Genes (88): COX4I1 FBN2 RPL38 NME3 RPL14 RPL27A TPT1 MYL9 HMGB2 RAC1 RPL7 RPL21 PSMA7 CKM THBS4 VCP RPL30 ACTG1 LAP3 TPM2 SELENOH TMOD1 CD63 RPL22 MDK RPS6 DES RPL36 IFRD2 LAMTOR2 RYR1 RPL5 NELFCD ALDOA TNNT3 WRAP73 PTBP1 RPS28 IGF2 RPS4X NREP RTN2 PRDX3 SPARCL1 HSPA1B RPS13 PRPF39 ESRRA RPL29 TUBA1A DEXI MYL4 LDHB TUBB2A PLD3 RPLP0 HSPB2 DYNLL1 PKIA NSA2 YWHAQ RPL9 MTCH1 TNNC1 RPS26 PPP1R14B VDAC3 MIF COL5A1 RPS21 PCBP4 COASY ATP5MC1 TARBP2 BCAP31 RPL35A PRPF3 COL1A2 TTN ASNS CA3 FAU NPM1 RACK1 BUB3 LDHA COL12A1 TIMM13
Column: gb-2007-8-6-r115-S4.xls-T65_versus_L65-Unnamed_6
Caption: a table listing genes expressed differentially between breeds at 33 dpc. Additional data file **4**  Additional data file 4Genes expressed differentially between breeds at 65 dpc  Click here for file

Genes (12): TOB1 MYL2 TNNC2 MYL11 CRABP1 SLN LGALS1 RPS28 TPT1 RACK1 H3-3A MYL1
Column: gb-2007-8-6-r115.nxml--Gene
Caption: Dalian, China, 3.0 mM MgCl2, 100 μM of each dNTP, 0.3 μM primers (Table **6**)  Primer sequences and PCR product sizes of genes selected for validation by QPCRH3F3ATNNC2MYL2MYL1SLNMYLPFTOB1CRABP1LGALS1GNB2L1TPT1RPS28TncRNA

Paper: PMC2394763
